Paper: PMC5660686
Source: Rummagene, which extracts columns of genes from supplementary tables. Genes are given as human symbols even where the study used another organism, and not in the table's order.

Column: Table_1.DOCX-0-Gen
Caption: Hilden, Germany. Absorbance at 260 was measured to determine concentrations. cDNA was synthesized from **1**  Click here for additional data file
Genes (9): ACACA, FAS, GAPDH, IL10, IL6, LPL, MIER1, STAR, TSPO
